Paper: PMC9445491
Gene lists read by software from the paper's tables and supplementary files (Rummagene). Names were converted to human gene symbols, whatever the organism studied; row order is not kept.

Column: Table1.XLSX-table_S1-id
Caption: Click here for additional data file
Genes (119): ABCB1, ABCB11, ABCB5, ABCC9, ADAM10, ADCYAP1, ADH1A, ADRA1B, ALDH9A1, ANAPC1, AP2S1, ARF6, BARD1, BDKRB2, BID, BIRC5, BLZF1, CACNB2, CASC3, CASP7, CCKBR, CD24, CD47, CD82, CDC23, CDC42, CHEK2, CP, CSTB, CTSB, CUL4A, CXCL13, CYC1, CYP11A1, CYP19A1, DCT, DICER1, DMRT1, DOK1, DOK7, DTX3L, DUSP1, EDIL3, EEF1A1, ELK1, ENPP1, EPCAM, ERBB2, FAM162A, FGF9, FGFR2, FGFR3, FIBP, FRS2, FTH1, FTL, FZD5, GATA4, GPBAR1, GSTP1, GTF2I, HDC, HEXA, HLA-DQA1, HOXC6, HRNR, HTR7, IGF1R, IL1RAP, ITGB1, ITGB7, IVL, KISS1R, KRT14, LDHA, MEF2A, MRPL15, MRPL21, MRPL4, MRPS30, MTDH, NANOG, NEUROD1, NOC2L, PIGR, PIK3R5, PKN2, PLCB4, POLR2K, POSTN, POU4F1, PRPF3, PSMC5, PSMD2, RAB13, RANBP1, RBM10, RHO, RIPK1, RPL26L1, RPL28, RPS10, S1PR2, SDHA, SF3A2, SF3B4, SFN, SNRPA1, TAC1, TGFBR1, TLR5, TPP2, TRIOBP, TRPC5, TSC2, TSG101, TYR, UCHL1, USF1

Column: Table1.XLSX-table_S1-Ensemble
Caption: Click here for additional data file
Genes (120): ABCB1, ABCB11, ABCB5, ABCC9, ADAM10, ADCYAP1, ADH1A, ADRA1B, ALDH9A1, ANAPC1, AP2S1, ARF6, BARD1, BDKRB2, BID, BIRC5, BLZF1, CACNB2, CASC3, CASP7, CCKBR, CD24, CD47, CD82, CDC23, CDC42, CHEK2, CP, CSTB, CTSB, CUL4A, CXCL13, CYC1, CYP11A1, CYP19A1, DCT, DICER1, DMRT1, DOK1, DOK7, DTX3L, DUSP1, EDIL3, EEF1A1, ELK1, ENPP1, EPCAM, ERBB2, FAM162A, FGF9, FGFR2, FGFR3, FIBP, FRS2, FTH1, FTL, FZD5, GATA4, GPBAR1, GSTP1, GTF2I, HDC, HEXA, HLA-DQA1, HOXC6, HRNR, HTR7, IGF1R, IL1RAP, ITGB1, ITGB7, IVL, KISS1R, KRT14, LDHA, MEF2A, MRPL15, MRPL21, MRPL4, MRPS30, MTDH, NANOG, NEUROD1, NOC2L, PIGR, PIK3R5, PKN2, PLAU, PLCB4, POLR2K, POSTN, POU4F1, PRPF3, PSMC5, PSMD2, RAB13, RANBP1, RBM10, RHO, RIPK1, RPL26L1, RPL28, RPS10, S1PR2, SDHA, SF3A2, SF3B4, SFN, SNRPA1, TAC1, TGFBR1, TLR5, TPP2, TRIOBP, TRPC5, TSC2, TSG101, TYR, UCHL1, USF1
